Paper: PMC9134947
Source: Rummagene, which extracts columns of genes from supplementary tables. Genes are given as human symbols even where the study used another organism, and not in the table's order.

Column: aging-14-204054-s006.xlsx-S4A_By_cluster-Unnamed_1
Caption: differentially expressed genes in BSC2 cluster (ENSHGLG00000002542/Rps2 and Igfbp3) were overexpressed in MA NMR (**Supplementary Data File 4**)
Genes (76): MTERF3, MT4, TGM1, HMGCS2, NR4A1, HSPA8, S100P, IGFBP3, HSPH1, TP53, TNC, MYC, CEBPD, IL36RN, ANKRD12, PLA2G5, SLC2A1, IDO1, PTRH2, SPARC, LGALS3BP, GBP1, LETM1, HOMER2, CXCL14, FHL2, PLEK2, LY6G6C, FOSB, NRBF2, CAPN12, SRP54, CDK2, IL1R2, TSC22D1, S100A9, MTSS1, KCNK1, KRT5, RRAD, C1QA, CKS1B, CXCL8, DCXR, DUT, PTPRC, KRT10, PSMB8, CDKL2, CA2, C12orf57, GRIPAP1, TPPP3, ARMCX3, DSP, NUPR1, HSPB1, SLC38A2, ATP5F1B, ATP1A1, BATF3, ADAMTS1, HMGCS1, SPINK5, LAMTOR4, KRT17, TUBA4A, S100A4, EHF, AQP3, REXO2, RPL22L1, CHIC2, MRPL41, TRAF7, RARRES2

Column: aging-14-204054-s006.xlsx-S4B_By_metacluster-Unnamed_1
Caption: differentially expressed genes in BSC2 cluster (ENSHGLG00000002542/Rps2 and Igfbp3) were overexpressed in MA NMR (**Supplementary Data File 4**)
Genes (53): REXO2, MTERF3, PLEK2, CDKL2, CDK2, PSMB8, KRT5, CAPN12, TP53, PTRH2, ARMCX3, LGALS3BP, ATP5F1B, AQP3, TRAF7, TNC, TUBA4A, NUPR1, GRIPAP1, HMGCS1, DUT, CXCL14, RARRES2, KCNK1, TPPP3, DSP, PTPRC, LAMTOR4, HOMER2, C12orf57, KRT10, MT4, S100P, PLA2G5, S100A9, CHIC2, KRT17, IDO1, DCXR, SLC2A1, ANKRD12, LETM1, BATF3, MRPL41, CKS1B, MTSS1, C1QA, SRP54, FHL2, NRBF2, IP6K2, FH, NR4A1

Column: aging-14-204054-s003.xlsx-S1A_Genes_of_interest_summary-Unnamed_1
Caption: found in the human or mouse skin and mining existing single-cell transcriptomic skin data (**Supplementary Data File 1**)
Genes (93): DNASE1L2, SACK1G, CXCR2, KLK5, CD19, KRTDAP, CDSN, PTTG1, OTX1, LRIG1, KRT15, CCND2, KRT5, THBS1, MYC, ANLN, CD207, CYP4F22, CCL2, TREX2, CD3D, CDKN2D, JUN, COL17A1, CD34, LYPD5, CCR7, SBSN, ITGB1, KLK11, HLA-DOB, PTGS1, CENPA, SERPINB7, THY1, COL4A1, GSDMA, POF1B, KLK9, NES, TP73, MLANA, ITGB4, NOTCH3, GLI1, SERPINH1, CD74, ITGAX, LY6D, CD163, TYR, EPS8L1, FGFR3, HLA-DRA, ITGA3, ALOX12B, HLA-DMA, SLURP1, SOX9, TFAP2C, ITGA6, DSP, COL3A1, POSTN, KRT14, PTPRC, TP63, KPLCE, GRHL1, CDKN2A, CD4, KRT10, HLA-DPB1, PRDM1, TGM1, CD3G, COL4A5, CASP14, NOTCH2, LGALS7, NOTCH1, CD3E, HLA-DPA1, ACTA2, CDKN1A, CDC20, LGR6, VEGFA, LCE5A, KRT1, HOPX, DSC3, COL4A4

Column: aging-14-204054-s003.xlsx-S1B_Marker_genes_top25-Unnamed_4
Caption: found in the human or mouse skin and mining existing single-cell transcriptomic skin data (**Supplementary Data File 1**)
Genes (167): DST, ALOX5AP, CDCA3, HLA-DRA, CKS1B, ATF4, LGALS1, HES1, PDZK1IP1, DAPL1, MT-CO2, KRTDAP, IL1B, THEM5, SPARC, SH3BGRL3, SH3YL1, RGS1, ZFP36L1, DUT, EHF, S100A16, DUSP5, CYSRT1, RAB25, S100A14, TMSB4Y, KCNK1, CTSH, KRT14, DGAT2, KRT80, CDKN3, PKP1, NUPR1, DNASE1L2, H2AZ1, SLURP1, CNFN, MIDN, RARRES2, LYZ, KRT10, WFDC5, CRLF1, SERPINA12, CXCL8, HOMER2, KRT1, H2AZ2, SDR16C5, LY6G6C, CD83, DSG1, ENDOU, BTG2, F3, S100A4, AQP3, MT-ATP6, ITPRID2, STMN1, ETS2, SERPINH1, S100P, ADM, RAMP1, C1S, TNC, CENPF, KRT23, GLTP, HOPX, ASPM, UBE2S, ACTG1, EIF4A1, ARHGDIB, MT-CO1, ITM2A, CLDN1, BCAM, KRT5, SBSN, LY6D, MT-ND4, MYC, PRC1, PARK7, CENPA, BIRC5, PDGFA, PTTG1, CLIC3, IGFBP6, ID3, UBE2C, CORO1A, GEM, CPE, GRHL1, FAM89A, KIF20B, DSP, ACKR3, HPGDS, LYPD3, LCE1C, IGFBP3, THBS2, PLAU, MT-ND3, CTNNBIP1, LYPD2, MGST3, MT-ND1, PLK2, SPINK5, ASCL2, MGST1, MT4, LGALS7, HLA-DPA1, SPTSSB, TUBB, TYROBP, RGCC, SPINK7, PTPRC, MOXD1, WSB1, HSPA8, CD74, MT-CYB, MAB21L4, SPI1, KPLCE, CSTB, RND3, CYBA, IL36RN, CDC20, TUBB4B, CD207, MT-ND2, ELOVL4, CCNB2, HLA-DMA, COXFA4L3, TOP2A, PRXL2A, CCNL1, GDPD3, NFKBIZ, SULT2B1, NR4A1, IGFBP2, LCE5A, CAV1, SOCS3, DLL1, MT-ND6, LCP1, LGALSL, MT-CO3, RHOV, ANXA9

Column: aging-14-204054-s003.xlsx-S1C_Marker_genes_default-Unnamed_6
Caption: found in the human or mouse skin and mining existing single-cell transcriptomic skin data (**Supplementary Data File 1**)
Genes (1874): SGSM2, GNG13, NFAT5, POLRMT, STK24, IL1A, DLGAP5, VCP, HADH, SNAI1, ARHGAP45, OSTF1, GABARAP, PPP1R10, DST, FGR, FKBP9, DCTN3, PLEKHF1, BIRC3, PRDX4, KLK8, EXOSC5, KNSTRN, TMSB10, RFC2, CWH43, GMFG, PHACTR4, COXFA4L2, MDH2, MT-CYB, GRAMD2B, SCRIB, H2AZ1, SLPI, CSRNP1, FBXO33, SLC2A1, CTBP1, TPRG1, C1QTNF4, GCC2, BAG3, SUCO, CHEK1, WNT16, LSM2, DBF4, BHLHE40, GNA13, ARHGEF10L, SLC34A2, CDC34, MICOS13, IFRD1, TMEM229B, GRK2, PHYHIP, MLLT1, NUP37, CNFN, AAMDC, DLX5, LY6G6C, MIMS2, TAOK2, SCNN1B, PTK2B, CENPE, ESRP1, SPTLC3, IER3, ANTKMT, PIM1, POLR1H, MT-ND5, TSC22D4, KRT10, MAB21L4, EPN2, PARK7, EWSR1, OXSR1, PXK, LGALS3BP, SERPINE1, CACNA2D1, ABCA12, CDKN3, MCL1, SPINT2, SLC49A3, KIFC3, TAMALIN, NUPR1, CHD3, CMTM7, LYN, APLP2, STRN3, MAPK3, RGS19, GPR87, PRMT1, GJB2, XBP1, HK2, RARA, SUSD2, PSENEN, MANBAL, IRAK2, FASN, CEP128, COX17, UBTD1, DUSP2, NAXE, NHSL1, MAPK6, PURA, HSP90B1, NDUFA8, PHIP, STIM2, ARPC1B, SYNGR2, NDUFA13, ACP5, MICOS10, C1QA, CCNB2, TM6SF1, NT5C2, SPPL2A, NSFL1C, EVA1C, CHCHD1, PSMD4, LSM6, FLT3, RRAD, MTCH2, KRT18, CKAP5, RAP1A, CYRIB, TAP1, KLK7, AACS, REPS1, RBBP7, SETD5, SCN1B, ICA1, HMGB1, IQGAP1, WRNIP1, CTSK, HHLA2, UBR4, PLEKHM2, CLIC3, PTPRD, TREX2, LAMC2, WWTR1, GPSM2, INSR, FOSB, AMPD3, DPP3, SDC4, TGM1, ELF5, PAK1, KRT17, SPTAN1, MIEN1, BIRC5, KCNA1, PLTP, DSP, CREM, CDSN, EAF1, ZNF438, TMEM214, INO80C, BAZ2B, NDRG1, HNRNPAB, ARHGEF1, ABI3, KRT23, MNS1, ID4, MRPS21, MCFD2, TFDP1, EIF1AD, ZRANB1, SERINC3, GAPDH, MRPL4, TMEM109, MED8, POLE4, MFNG, ARID5B, MEF2C, PLCB2, SULT2B1, NECTIN4, ATF3, QPCT, SH3BGRL3, UNC13B, RAB1A, RNF223, RBPMS, WSB1, ETHE1, ALOXE3, WFDC5, HNRNPA2B1, C1orf122, TMEM131L, STMN1, MTCH1, RBM3, TMEM40, OGA, ACSL4, NOD1, TSTD1, LFNG, GPR108, NCAPG, TRIP6, ARPC4, MYL9, AREG, SLC66A2, RNF103, LPXN, GPX1, PHF2, MARCHF3, KPNB1, PTPRE, PLXNB2, CAV1, ADGRG1, RSBN1L, GFOD2, AADACL2, EFNB2, PFKP, SKIL, SCAMP3, DDX17, PALD1, GADD45B, DGAT2, SLC31A2, LTN1, G3BP1, ITM2A, MLLT10, WLS, NECTIN2, SUPT4H1, FRMD4B, NIPAL1, PREX1, PHLDB3, C1S, CLINT1, AKAP13, ANLN, VAMP8, GATAD2A, RAB10, BRD2, ZNF710, PPP1R14C, HMGCS1, RAB27A, ATP1A1, TPM3, LYZ, CDC42EP3, SMPD3, EPHA2, FAM89A, CC2D1A, FZR1, HSPB8, FHL2, NCAPD2, ANXA9, JAG1, THBS2, STK40, VEGFA, CDS1, TMEM50A, RGS18, SLC41A1, HSPA8, WASL, JPT2, PIM3, POLE2, NDUFC1, PARVG, MEA1, PPP4R1, OIP5, NFKBIB, ADIPOR2, NIPBL, KLK5, LYPD3, C12orf57, FSCN1, RANGAP1, UBA52, MAP7, ADK, MT-CO2, GJB3, KCTD4, RBP2, SOD1, ATP2B4, EXPH5, LY6D, RAB8A, COX6C, PSMD11, IPO13, PDLIM7, GAPVD1, DNAJB9, COQ7, WNT10A, DCXR, ARHGAP5, P2RY13, RAB5C, DIAPH3, MFGE8, COXFA4L3, LCE5A, MTMR4, CAV2, ANKH, POLK, SFRP1, APP, EVI2B, GTPBP4, NPEPPS, MCM7, CREG1, BICD2, ANXA3, KRT16, RNPEPL1, CDKN2C, PPP1R12A, IRF8, SLC46A1, REEP5, BAIAP2, GAREM1, ALOX12B, CXXC5, ARAP2, LLGL1, NEU1, TOP2A, STX4, LYNX1-SLURP2, MACROD1, NCKAP1, AP1S3, MAST4, UHRF1, AGPAT1, TCP11L2, PGAP2, CD79A, ELK3, CD63, UACA, AK1, ACAT2, LRCH4, TNFSF8, PLK2, TLE5, DAD1, EP300, FAH, GATA3, SHLD2, SNRPE, LRPAP1, ADAM15, CMTM8, EPCAM, CDK19, SCN4B, RBX1, SERTAD1, LYPD5, GSN, MOSPD1, UBE4B, ZNF503, CDCA8, TXNDC5, SLC48A1, RERE, EVL, SEMA4A, TBC1D23, ERF, DDIT4, NPTN, ARHGEF3, TIPE1, CCND3, GALNT12, RAD21, EIF4A1, TENT5C, MT-ATP6, HPSE, AUNIP, KLF10, ELMOD1, NEXN, HECTD1, SIPA1, MAPK1, POC1A, NCCRP1, CENPA, CKAP2L, C7orf57, LRRN4CL, PAQR7, NOTCH1, PXDC1, CCDC120, RNF39, AURKAIP1, GPC3, TVP23A, GGH, PTGES3, PLK1, H2AZ2, RBBP8, PDGFA, PTRH1, DNAJB2, ZFP36L2, ALOX5AP, PRSS8, KIF23, HPGDS, C1orf210, FDFT1, CD9, CYP51A1, CEP350, SDCBP2, CXCR4, GJB5, SUB1, MPZL1, SUZ12, FLNA, CYB5R3, WDR86, ZWINT, ELOVL4, ST14, SFTA2, TPPP3, INTS6, RASSF2, MYO1E, LYPD2, ANKRD12, LRATD2, PSTPIP1, PAQR8, PCDHGC5, HCK, FDPS, CDC6, CTTNBP2NL, RALBP1, SECISBP2L, XRCC6, SIPA1L3, RGCC, MAPRE3, TANC1, MSRB3, DGKZ, IL1RN, NIPAL2, FYB1, TENM4, MRPL20, ZNF444, RGS2, CD3E, TUBB, MID1IP1, AKAP9, SOX15, ABHD5, DKK3, ARHGAP32, SLC39A13, CTNNBIP1, CPEB4, SNRNP25, RPS6KB2, ACLY, GPR183, SLAMF8, GDA, IRS2, S100A4, LLGL2, BAZ1A, HAPSTR1, EMP3, HR, STARD3NL, LEPROT, CPE, SPC25, CDKN1A, MAP1LC3A, SERPINB11, MACROH2A2, SEMA7A, NRBF2, SPPL3, SERPINA12, THRAP3, PRRG2, GABARAPL1, GRAMD1C, NUDT5, HHEX, S100P, PPIF, NKPD1, TPI1, PRR7, TK1, HOPX, ANKRD17, DYNC1H1, MAT2A, JAK1, BASP1, HDAC4, CKS1B, EPHX3, PDZK1IP1, CARD9, SLC39A2, TXNDC17, SRC, TPRA1, IL13RA1, STK26, TOP1, CCR7, NET1, LPCAT2, COA4, DCTN6, GLA, USP4, PTPN22, COMP, MBOAT7, GMNN, INPP5A, PTP4A2, FAM168B, INPP5F, ESRP2, PLAC8, RANBP1, PBK, CDK2AP1, MBOAT2, LIN7B, UBE2C, NRDC, FAM20B, PLXNA1, ERBB3, DNASE1L2, ARL4A, ZNF706, GIT1, CAMSAP3, LRRC59, KMT5B, SEC61A1, LETM1, KCNK7, SEC61G, TMEM258, LRBA, CMC2, SLC30A1, DDX21, NUF2, CRLF1, LCE1B, NUCB2, FBXO5, GPLD1, ITGB4, TCF19, PCF11, GTF2IRD1, ARHGAP15, RREB1, PPP6R1, DEGS1, NFIL3, ADGRL2, CDC25B, ETFB, PYGL, SDF2, S100A11, HIVEP1, SEC23B, BUB1B, ECM1, SIRT2, ARPC5L, SLC6A19, AFDN, CAMKK1, SERPINB6, NDC1, PLAUR, NPC1, VAV1, BORCS5, CYFIP1, GSKIP, YEATS2, RBM11, PON2, EPS8L1, ZC3H12A, CCAR1, SBSN, ITGA6, RIC8A, GDPD2, PLA2G4E, CDC45, TOLLIP, HUWE1, LBH, RGS1, SEC14L4, PON3, DCK, TSPAN2, SLC6A8, HSD17B14, IDO1, MT-ND1, UBE2S, DDX39A, GTF2I, NR4A3, PYCARD, AIF1, GADD45A, LY6G6D, SOCS3, CALR, TMEM41B, TMEM219, CPNE8, CTSZ, TEX264, MAPKAPK3, USP54, NUMA1, GNA12, REL, PEA15, TSC22D3, DEDD2, CORO1B, TACC1, PGLYRP2, ATP2A2, CYTIP, OPA1, TIMP1, UPK3A, RGS10, PHETA1, KRT80, FBXO21, DSG1, TMEM254, DUSP5, KIF18A, PLXNA2, EPB41L4B, PAQR5, ATP9B, GTF2E2, CETN3, TMEM167A, SYTL1, H1-5, F3, KANK1, FKBP4, APPL2, TMEM45B, SMAP1, YWHAH, USP5, N4BP3, BCAM, FLVCR2, COX7A2, IL1B, TFAP2A, EPB41L2, GNG12, LRRC8A, TP53INP2, CENPW, NFKBIA, RHOV, TMEM63B, IQANK1, CYSRT1, RAD51, FCHO1, USF1, ANXA5, MFHAS1, CAMK1, HNMT, KRT14, PTTG1, TNPO2, KLHL2, IVD, S100A3, PSMC2, STEAP4, SERPINH1, ZHX1, PRRC2C, PTPRC, LRRC25, ATP6V1B1, TNFRSF21, COL14A1, CRYBG2, ACTN1, ACY3, SDR16C5, TET2, ASAP1, TOR1AIP1, ELOA, NR2F6, PLCG1, LENG8, SLK, POMP, CERS2, CLSPN, GGT6, RFWD3, ZFP36L1, DOCK4, NDUFV1, IGFBP2, TNNT2, EPHB6, MARCHF1, CENPH, SLCO3A1, PCMTD1, RND3, BRCA2, RHEB, ARC, CAPN2, DAAM1, ATOSB, EPB41L5, SLC19A2, CORO1A, DUT, CRABP2, SERINC2, BLMH, NCAPD3, NIBAN2, GABRP, TNC, TPRG1L, CITED2, ABTB3, DEXI, DDX5, FAM53B, S100A13, ACOT7, MOB1A, PWWP2B, ELOVL5, TSPAN4, TTC7A, PAFAH1B3, HLA-DRA, PPA2, UNC50, GBA1, WASF2, SPINK5, SLC25A5, CPA4, WAS, TYMS, BDP1, SF1, IDE, TYROBP, MIS18BP1, PPP1R35, SPTSSB, ZBTB16, TRAF1, SEC13, PSMB8, KRT5, IL1R1, BPIFC, R3HDM4, RING1, FGFR2, SH3GL1, ATP5F1A, ABHD17B, MOXD1, CENPM, ATP10B, TSC22D1, KLK9, ENDOU, CD207, NCKAP1L, TUBG1, EGLN3, PTPA, MT-ND3, CCL22, ZBTB7A, MRPL51, PLEKHG2, PPFIA3, EHF, NUDC, BCAP29, PSMD2, PSRC1, ACKR3, ERBB2, ATP6V0E1, CCDC12, COA8, RGS14, SPCS3, MYH14, ARL6IP1, CALCOCO1, LIMA1, SPC24, PCNX3, NHERF1, ZBTB21, CYBA, POF1B, SPI1, RALGAPB, CLTC, SMDT1, ADM, PLPP2, BTK, DNAJC12, CAMSAP2, CTSA, CHCHD2, MYD88, FZD3, TNFRSF12A, SMTN, ETV3, DOK4, TMSB4Y, DNAJC4, HDAC5, AIP, PLP2, WNK1, EIF1, OSBPL1A, PLPP1, MAP4K1, TLCD1, POLR1G, DNAJC9, POFUT2, CALD1, KIF21A, DLL1, SPTBN1, ST6GALNAC4, SPRY1, IL1R2, JDP2, MPP1, VSIR, CCL2, UFD1, MT-CO3, PTDSS1, ASH2L, SGK1, NUTF2, MGST3, NR1D1, RNF40, PPP2CA, CHMP2B, PSTPIP2, ARID1A, EZH2, LMBR1L, OTUB2, PET100, GINS2, AJUBA, ABHD16A, RPA3, NCAPG2, APPBP2, POLR2K, LAMP2, CCDC3, MRPL14, CD74, CENPK, RORA, TDP2, GNG5, UBE2T, NR4A2, BTC, DYNLL1, ANXA6, CDK5RAP2, HYOU1, DAPL1, ICAM2, EDEM1, SERINC1, ITGB2, MAP4K4, RNF227, FKBP11, P4HB, SCAMP1, UBB, MSMO1, RUFY1, AKAP11, RAPGEF4, PRDX5, H2AJ, IMPDH1, SNRPD1, BOD1L1, KIAA0513, DYRK1A, MXD3, LRP11, ACTG1, KLC3, DENR, NUP153, SMIM14, SERPINE2, EPHX1, RASAL3, SON, DDA1, SORBS3, EPS8L2, GDE1, TAF1D, NOTCH2, SNTB1, BIRC6, PRSS27, CLCN3, PLAAT3, NR4A1, CD300A, LAMTOR2, MCM4, CXCL14, NEK2, RCAN1, STAT3, CDKN2B, FNIP2, GSTP1, ID3, IL17RC, ADAM9, TACC3, CCNL1, JAZF1, GAB1, CELF2, CNTFR, TUBA4A, PROM2, SDHB, TLE1, ZNF652, UGCG, TUBB4B, SERPINB5, RBMS1, PRKCB, DHCR7, EVPL, LSM3, SGO1, MGAT5, IL22RA1, ALYREF, MAP2, AMOTL2, GDPD3, RMND5A, DERL1, LMBRD2, KIF2C, ASPM, SMAP2, UBL5, TMED10, RNFT1, FOXJ3, PHGDH, HTATIP2, HMGCR, MRPS18A, HLA-DMA, MCOLN1, ESYT1, WIPI2, S100A9, NCOR2, IL36RN, JUP, TMEM164, TMED3, ISG20, LAPTM5, SYNGR1, IFI30, SCAP, SMC3, FAT2, TPP2, DUSP7, MANF, GABARAPL2, MIS18A, MT-CO1, DDX6, DLK2, PSMD1, COX8A, ZNF771, G3BP2, SNRNP48, RARRES2, EPN3, HSPA4, SRSF2, LGALS3, ATP6AP1, EMD, HSPB1, EDF1, CKM, NINJ1, DAZAP2, CD48, RBBP6, EGR3, PPA1, RDH12, RNF185, STK38, VASN, LAPTM4B, CDC37, MTBP, BATF3, CSTB, DPP8, MYLK, KCNN4, SPEN, SBF1, DNAJC5, ZFC3H1, WWC3, CDCA3, MDH1, CARS1, ARHGEF2, EML1, GCNT2, DENND2D, TIMP3, LMO4, LCE1C, TEAD4, PTPN6, MMP14, HSD17B10, DRAP1, PDE4B, BZW1, QSOX2, ECPAS, YPEL3, LGALSL, SNX8, NFKBIE, ZDHHC9, ZNF185, PI4KA, GBP1, SMPD1, HNRNPDL, TMEM54, KIF22, SSR1, BCL6, RUNX3, ITIH5, IDH2, KPLCE, DSC1, COXFA4, OCRL, SYK, VCL, ID2, CD44, DSG2, EML4, MRPS6, BBLN, MAP3K11, CYB5R1, PRDX2, GNA15, ADGRL1, TXN, GBP6, PPM1K, SNRPA1, ABHD6, CYB561, CTNND1, RHBDF1, LGALS1, TESC, CCN1, CCDC88A, ALDH9A1, ETV6, ZBTB43, MT-ND2, FAM219A, TOM1L2, TCEAL9, CD69, DDAH2, LYST, RNF41, ZNF800, ZFPL1, ZDHHC1, B3GAT3, UBE2R2, EMC9, EGR2, CLDND1, MVD, ATP13A3, VASP, NUSAP1, EMB, SASH1, TBC1D4, COX7A1, SLC50A1, TTC9, CLDN1, IGFBP6, SERPINB7, DNAJB1, RDH13, C1orf116, ATP6V0A2, SHROOM3, UCK2, SLC46A2, MS4A2, SLCO2A1, GEM, MED13, IRX3, MT4, CELSR2, PRKAR1A, FCER1A, PTGS1, SF3B6, HSPH1, GOLGB1, SRP14, TMEM125, KDM3A, CD3D, IL18, ATP12A, TSPAN13, CLTB, TIAM1, TOB1, HS3ST1, ASB13, ZC3H7A, DDR1, GSE1, CD37, BAG1, SMARCB1, TXNRD1, SPINK7, PLEKHM1, ATF6B, MCM5, IL6R, USP24, SAP30, LY86, ACSBG1, NDUFS5, ARHGAP9, BUB1, PTN, CYTH1, PPP1CA, FAM81A, HES1, GOLGA7, ACTB, DENND4A, ZNF584, ARHGEF5, MYCBP2, PIP4K2A, SNX18, UBE2L6, ERRFI1, LMNA, YIPF3, MYO6, S100A16, FES, RAB38, ALOX5, AHCY, RHBG, PNKP, PREP, LPAR3, PALMD, RANBP10, PLD1, BRD1, IGFBP3, JAG2, PKP3, SERPINB2, MAP2K3, SEC14L1, NAGA, TM7SF2, KIF1A, HINT2, FNDC3A, PCBP4, FUNDC2, COX5A, BMAL1, ITPRID2, RABAC1, MXRA5, USP2, NAPRT, TGFBI, MBNL2, ATAD2, DBNL, TROAP, HIPK3, CFLAR, PLA2R1, BRI3, CISD3, LASP1, AKIRIN2, BEX3, CDC42SE2, AHCTF1, GET3, ACE2, KIF20B, EHD1, GNB1, KIF1B, REXO2, HS3ST6, RAB25, DUSP14, FST, SURF4, APBB1IP, GAS2, PLBD1, MON1B, PKMYT1, ZFAND6, CDC42BPB, SPSB3, CEP55, GJB4, GRN, ATP6V0A1, SYBU, CEP170B, KLF9, ICAM1, DPYSL2, DBNDD2, BCKDK, GPX4, COL18A1, KIF1C, PLEKHG1, PCCA, FOSL2, ANXA4, VPS37C, KRT1, LMO7, XKRX, MLF2, UBA1, SYS1, STK17B, MTMR12, YWHAQ, GPR137B, RASGEF1B, BPTF, ITPKB, LMO2, CHCHD7, ATOX1, TAC3, SOX9, LPCAT4, ZNF276, PRKCD, TRIP12, RASGRP1, FCGRT, HEPACAM2, GLIPR1, TXNDC11, GRB2, GRHL1, RSU1, HSPA4L, NDST1, RAMP1, PLA2G7, UBE2H, SHKBP1, ARPC3, MKKS, NECTIN1, MT-ND6, HCLS1, CENPT, BNIPL, RAD51AP1, CDK2, NME4, HDDC2, FERMT3, TAX1BP3, NAPSA, NCAPH, MIXL1, CDCA2, PRXL2A, PRCP, CSDC2, MVP, COTL1, PSMB9, PARD6B, LCMT1, LRRC8E, MARCHF2, CTSS, NDRG4, STRN4, STXBP5, SCPEP1, MDFIC, PLEKHO1, LPO, FURIN, ETS2, CSTA, CTSC, PELI1, DHRS7, MACC1, MACROH2A1, CHD7, REEP4, LMNB1, LSM7, BCL2L11, UGT1A6, HSP90AA1, EEA1, GPR157, POLR2F, BDKRB2, KDM5C, NDE1, FGD4, DSEL, GNG3, PPFIA1, FHL1, NFE2L3, WDR53, DHX38, KLK11, KRTDAP, CDK2AP2, ELOVL7, SBNO2, GP1BB, PSMB6, ATG101, SMARCC1, TLE4, CCHCR1, SYT12, CIPC, SPTBN2, ASCL2, CCNG2, ZMIZ1, ELOVL1, ALOX12, NUAK1, FEN1, BCLAF1, SEC24A, IL25, ARHGAP18, MYADM, VAMP5, TACC2, SEC16A, KNL1, SLAIN2, GPR37, BRD4, PARP6, HOMER2, UBAP2L, RNH1, STUB1, CBX6, SLC38A2, TNNI2, DSTN, IL10RA, STS, RPA2, SUSD6, DNM2, TRIP13, ARHGDIB, BICDL2, KTN1, TUFT1, PLEKHA2, COPE, CRKL, CHP2, ZEB1, CCN5, MIDN, CENPL, DNAJB4, SKI, NFKBIZ, HLA-DPB1, ABHD12B, GRAMD1A, AQP3, FLNB, MPP7, UCP2, PSME2, PLD3, RAC2, LIMK2, THEM5, MSL1, FBXO30, CDC20, GLRX, SMIM3, FBXO11, AKR1A1, RAB24, CAB39, HSPA5, CLEC16A, SMOC2, F11R, RANBP2, NRM, LCP1, ITGAM, MTARC2, EFEMP1, ATP6V1C2, TRIB1, PAK4, MYH9, BCL2L1, SLC38A1, MACF1, CD83, RETREG1, CD81, GSTM2, EHD2, ZNF292, CTSH, STARD13, VPS29, DTYMK, FLRT3, ARHGEF28, MORF4L2, APRT, GRPEL2, CEBPZ, EGR1, SMG5, CNPY3, PNPLA2, C1orf54, RPRML, CARD19, BMP7, GPX7, AHDC1, USP7, HMGA1, FAM110A, MTDH, KCTD5, KMT2C, SETX, RHOD, BCL2A1, MT-ND4, PHF6, FNBP1L, STARD5, PTPN11, METRNL, APOBEC2, MSN, SNX9, STXBP3, SAMD4B, TP73, SH3YL1, HEBP2, TIMP2, SLC5A3, ATP6V0B, PPP1CB, MYO1G, IL34, LMTK2, CLDN7, ARL6IP5, FMO5, DAPP1, LRRK1, EMP2, GSDMA, WDR48, CENPF, RHNO1, TMEM134, ANTXR2, MDK, ITGB1, CAVIN3, ATF4, MAL2, PLEKHA5, CERS3, HMGCS2, DVL3, PFN1, PSMD3, MT-ATP8, ZFAND2A, HAX1, OVOL1, P3H2, LDLR, DGCR2, EIF1AX, ALKBH7, CPM, MPZL3, ISCU, ADAMTS1, COP1, CYP39A1, HYAL3, DOCK8, ANXA11, UMAD1, PSME1, FHL3, RNF130, FAM219B, PITPNM2, B4GALNT3, SLC35E4, NDUFA6, RARRES1, SULF2, THOP1, SLC15A1, ENC1, SMC2, HPGD, CYBRD1, MBD2, TTC22, ABCC1, MOGAT2, GALM, ITGA3, PLAU, EFS, PARVB, WEE1, CENPS, JMJD1C, TBC1D2, SUN2, ACSL1, FRMD6, SPCS1, PHLDA2, MTMR6, ACVR1B, MGST1, CMIP, MAP3K8, CEBPD, HAL, ADRM1, ORMDL2, PRC1, PSEN2, NGEF, IST1, RASL11A, HMMR, KCNQ2, MZB1, SNRPC, VANGL2, EIF3L, ATP13A4, HPF1, BZW2, CNOT12, HAT1, MAP2K1, NOP10, TSHZ1, CLEC11A, RACGAP1, TGIF2-RAB5IF, SPARC, DBP, PGD, FCER1G, MTSS1, TMEM45A, ILF2, BCL9L, ANKRD35, KCNK1, FCHSD2, CHIC2, SEC61B, PMM1, SLC22A17, NDC80, EIF2S1, DAZAP1, PPIH, RTKN, AEBP2, LENG1, LONP2, PPP3R1, MTMR3, C6orf62, CSRP1, HNRNPH2, PRXL2B, FAM222B, STAP2, ARID4B, LRP10, UBE2B, RCC2, GSTM3, TMEM9B, PKP1, DEGS2, ID1, S100A14, PCGF3, SLC25A25, RPL21, PSMC3, CCDC85C, NAA15, CKS2, SPAG9, SLC16A1, MAPKAPK2, SAMSN1, ATP5IF1, M6PR, CHD2, LIPI, CXCL8, GON7, ACP3, PREX2, HLA-DPA1, NDUFB2, IPO11, TPX2, MYL12B, SLC30A4, SMPDL3A, SRSF5, GLTP, TRA2A, KANSL3, BTG2, ELF2, MVK, GNAI2, MARF1, NIPA2, CDO1, PGAM1, SNX20, MYL4, FOXJ2, GAN, SLURP1, LAG3, ZNRF1, MYC, ARHGEF37, KLF6, EMC8, CD53, KDM6B, KDM5B, IMPDH2, PRDM1, LGALS7
